Source: Rummagene, which extracts columns of genes from supplementary tables. Genes are given as human symbols even where the study used another organism, and not in the table's order.

Genes (39): E2F1 EGR3 ELK1 ESR1 ETS1 ETS2 ETV4 FOS FOXA1 FOXP3 GATA1 GATA2 GCFC2 HNF1A HNF1B HOXD10 HOXD9 IRF1 IRF2 JUN LEF1 MAZ NF1 NFATC1 NFATC2 NR3C1 PAX5 PITX2 POU2F2 RXRA SP1 SRY STAT4 TBP TP53 USF2 VDR XBP1 YY1
Column: KEPI_A_2148433_SM4859.docx-1-TF_name
Caption: Supplemental Material  Click here for additional data file

Genes (30): ADIPOR2 C1QBP CIP2A CTNNB1 DEPTOR ELAVL4 ERBB2 FZD8 IGF1R JAK2 LDHB LRP5 MAP3K8 MST1R MTDH MTPN MYCN PDK1 PHLPP1 PIK3CA PLAG1 RASD1 RUNX3 SP1 TIMM8A TP53 USP1 YAP1 YWHAZ YY1AP1
Column: KEPI_18_2148433.nxml--Target
Caption: Thus, correlation analysis was performed by usage of TCGA PAAD data. As listed in **Table 3**  The correlation analysis of miR-375 and predicted target genes in PAAD determined by starBase databaseYAP1ERBB2MAP3K8MST1RYWHAZPDK1CTNNB1SP1CIP2APIK3CAPLAG1TIMM8AMTPNYY1AP1MTDHRUNX3TP53IGF1RMALAT1LRP5USP1LDHBFZD8JAK2ADIPOR2C1QBPMYCNDEPTORPHLPP1RASD1ELAVL4

Paper: PMC9980666
